Gene lists read by software from the paper's tables and supplementary files (Rummagene). Names were converted to human gene symbols, whatever the organism studied; row order is not kept.

Genes (12): SLC2A1, PDK2, PDP1, LDHA, ABCC1, HK2, CD44, ABCB1, PDK1, PROM1, ABCG2, PDK4
Column: 40170_2022_300_MOESM1_ESM.docx-1-Genes
Caption: Tri-Service General Hospital. The characteristics of these HNC patients are shown in Supplementary Table **1**  Additional file 1: Supplementary Table 1. Clinicopathologic characteristics of patients with head and neck cancer included in this study. Supplementary Table 2. Primer sequences used in RT-qPCR

Paper: PMC9727917
